Paper: PMC12041389
Gene lists read by software from the paper's tables and supplementary files (Rummagene). Names were converted to human gene symbols, whatever the organism studied; row order is not kept.

Column: 41598_2025_97534_MOESM8_ESM.xlsx-Sheet1-Gene
Genes (439): ABCF1 ABHD5 ACADM ACAT1 ACE2 ACOX2 ACTB ACTR3 ACTR6 ADAMTS9 ADAP2 ADGRE5 ADGRG1 ADH5 ADPRS AKR1D1 ALDH5A1 ALG9 ALOX5 ALOX5AP AMT ANKMY2 ANKRA2 ANKRD30B ANXA2 ANXA5 APPL1 AQP9 ARHGDIA ARPC1B ARPC4 ARPC5 ASB10 ATL3 ATP1A1 ATP1A2 ATP5IF1 ATP5MG BATF3 BIRC3 BLZF1 BRMS1 C1GALT1 C1QB C5AR1 CAND2 CAP1 CAPRIN1 CATSPER2 CAV1 CBX7 CCBE1 CCDC141 CCND2 CCR6 CCT2 CD14 CD163 CD248 CD59 CD63 CD68 CDAN1 CDC42EP4 CDC50B CEBPB CEBPD CFAP74 CFL1 CHIC2 CHMP4B CIPC CLIC1 CLIC4 CMBL CMTM7 CNIH4 COMMD10 COQ10A CORIN CORO1A CREB1 CRY2 CRYM CSF2RA CSNK1D CSRNP1 CTSC CTSK CYBA DAPP1 DAZAP1 DCTN4 DCTN6 DCUN1D2 DCUN1D3 DDAH1 DDX51 DHTKD1 DOCK2 DPAGT1 DTWD2 DUSP19 DUSP23 EBNA1BP2 ECHDC1 EID2B EIF2AK4 EIF3L EIF4A1 ELL2 ELOVL6 EMP3 ENO1 EPM2A ERRFI1 EYA1 FAM110B FBP1 FBXO30 FCER1G FCHO2 FCN3 FES FGD2 FGF12 FKBP11 FKBP14 FKBP3 FKBP5 FKTN FMOD FPR1 FRMD5 FRZB FSD2 FYCO1 FZD2 GABARAPL2 GABPB2 GALK1 GALNT11 GATAD2A GBP1 GCOM1 GFPT2 GJC1 GKAP1 GLE1 GLIPR1 GLO1 GLRX GNA13 GNA15 GPR4 GPRASP2 GRAMD1A GRIPAP1 GSPT1 GTF2E2 HADH HAVCR2 HCK HCLS1 HCST HDHD2 HES6 HGS HIGD2A HJV HLA-DRA HLTF HMGB2 HOMER1 HSD17B7 HTRA1 HYPK IAH1 IFI30 IFI35 IFITM2 IFITM3 IL10 IL13RA1 IL17RD IL18 INPP1 INTU IRAK3 ISG20 ITGA5 ITGB2 JAK2 KBTBD7 KIF1C KLHDC9 KLHL7 LAPTM5 LCP1 LHFPL2 LILRB1 LMCD1 LMNB2 LRRC20 LRRC49 LRRC8A LTBR LY96 LYN LYPLAL1 LYRM2 LYVE1 MAFB MAGT1 MAP2K1 MAP3K6 MARCO MBD4 MBP MCM8 MCUB MED21 MEOX2 MIGA1 MOCS2 MRPL16 MRPL19 MRPL40 MRPS33 MT1A MT1M MT2A MVP MYC MYH7B MYH9 MYOM2 MYOZ2 N4BP2 NABP1 NACC2 NAT9 NFKBIZ NIBAN2 NID2 NLRP8 NNMT NOC3L NT5DC3 NXT1 OMA1 OMD ORC6 PAIP2 PAPOLA PDE4C PDGFRB PEBP1 PEDS1 PFKM PFN1 PHF3 PIK3IP1 PKIG PLA2G2D PLAAT4 PLEKHA5 PLIN2 PLIN3 PNP PNPT1 POGLUT1 PPA2 PPP1R18 PPP1R21 PRELID1 PRKAA2 PRKCD PRKCQ PROS1 PRPF4 PSIP1 PSME2 PTBP1 PTPN1 RAB33B RAB8B RAD21 RANGAP1 RASL11B RASSF1 RASSF2 RBBP7 RBM20 RCC2 RETREG1 RETSAT RGS19 RGS4 RHBDF2 RHBDL2 RHOG RNASEH2B ROCK2 RPL7L1 RPN1 RPS17 RRBP1 S100A10 S100A11 S100A3 S100A8 S100A9 SAT1 SCN2B SDF2L1 SDHA SEC61A1 SEPTIN7 SERPINA3 SERPINE1 SERPINH1 SETDB2 SFRP1 SFRP4 SH3BGRL3 SH3GLB1 SH3KBP1 SH3RF2 SHCBP1 SKIC3 SKP1 SLC12A9 SLC16A12 SLC16A3 SLC1A5 SLC25A51 SLC27A3 SLC35C1 SLC35F1 SLC38A2 SLC39A1 SLC44A4 SLC52A2 SLC5A8 SLC75A1 SLC7A1 SLC7A5 SLC7A7 SLCO4A1 SLITRK4 SMARCA5 SMYD2 SNRPB SORBS1 SORBS2 SPHKAP SPNS1 SPPL2A SPTLC1 SRGN STAT3 STX4 STXBP2 SUB1 SVIL TBXAS1 TDRD1 TEAD4 THBS4 THUMPD1 TIPE3 TKT TLCD4 TM9SF3 TMEM106B TMEM106C TMEM14B TMEM17 TMLHE TMT1B TNFRSF1A TNNI3K TOGARAM1 TOMM40 TRA2B TRUB1 TSPAN12 TSPAN32 TSR2 TTC33 TUBA1A TUBA1B TUBA1C TUBA3C TUBA3D TUBA3E TUBB TUBE1 TYMP TYROBP UBE2A UBE2L6 UBE4A UCK2 USP38 USP49 USP7 VAMP7 VAMP8 VMP1 VSIG4 VWA8 VWC2 WAS WDSUB1 XRCC2 XTBD1 YPEL1 YPEL2 YRDC YWHAZ ZBTB3 ZBTB44 ZEB1 ZFP36 ZNF14 ZNF142 ZNF25 ZNF277 ZNF415 ZNF430 ZNF436 ZNF549 ZNF577 ZNF652 ZNF71 ZPR1 ZYX
